Source: Rummagene, which extracts columns of genes from supplementary tables. Genes are given as human symbols even where the study used another organism, and not in the table's order.

Genes (6): HLF SHMT2 EHD1 PSPH SHMT1 PHGDH
Column: mmc2.xlsx-Figure_1-Unnamed_1

Paper: PMC12865636
